Gene lists read by software from the paper's tables and supplementary files (Rummagene). Names were converted to human gene symbols, whatever the organism studied; row order is not kept.

Genes (6): PPIP5K2, GIN1, NUDT12, PAM, SLCO4C1, SLCO6A1
Column: med-2020-0199.nxml--Gene
Caption: genes in DECIPHER and OMIM. There are seven genes in the region of 5q21.2–q21.3(101116629–105838444). **Table 1**  Genes and gene product functions in the region of 5q21.2q21.3 (101116629–105838444)PPIP5K2SLCO4C1SLCO6A1PAMGIN1C5ORF30NUDT12

Paper: PMC7718637
